Paper: PMC5886053
Source: Rummagene, which extracts columns of genes from supplementary tables. Genes are given as human symbols even where the study used another organism, and not in the table's order.

Column: leu2017343x8.xlsx-CLLs_with_matched_normal-Unnamed_5
Caption: Click here for additional data file
Genes (83): ANKEF1 SPEN ROR2 DOCK1 GRIN1 KIAA1549L KRAS TRAPPC8 IBA57 DHX29 IQCE ST8SIA2 IL16 FBN2 HELLS TNMD ATRX CSMD2 GRIN2A COL7A1 ELAVL4 ZSCAN18 SLC22A17 FOXE1 TRIO TMEM229A SCNN1G MCTP1 MSGN1 SCN2A GCOM1 SLC26A6 NRG3 RELA NFKBIE ZP1 PTPRF SMOC2 PLEKHG4B PIEZO2 CHRNA9 MS4A1 SCARA5 RPS23 AK5 DMGDH PEG3 UNC13A CFAP46 ADAM18 NBPF12 NAV1 ANO4 RFX4 ZSWIM4 BCORL1 SPTLC3 WWC3 ANKRD30A IKZF3 PEX10 VWA3B ZSCAN20 LHFPL3 ANKFN1 OR8K3 TP53 ATM ARAF RC3H1 OGT RGS7 YLPM1 DDX3X ADGRE1 SHANK2 FAT4 TPO OVOL1 TAS2R8 BRAT1 PLD2 SPAG8

Column: leu2017343x8.xlsx-CLLs_without_matched_normal-Unnamed_5
Caption: Click here for additional data file
Genes (6): NOTCH1 SF3B1 TP53 SETD1A LUC7L2 SYNE1

Column: leu2017343x12.xlsx-CLL5-Unnamed_9
Caption: Click here for additional data file
Genes (6): COL7A1 FAT4 ZSWIM4 GCOM1 OGT ANKFN1

Column: leu2017343x12.xlsx-CLL11a-Unnamed_9
Caption: Click here for additional data file
Genes (11): GRIN2A RGS7 PLD2 AK5 PIEZO2 TPO OVOL1 TMEM229A PLEKHG4B SCARA5 NAV1

Column: leu2017343x12.xlsx-CLL11b-Unnamed_9
Caption: Click here for additional data file
Genes (17): RGS7 ADGRE1 SLC26A6 PLEKHG4B PIEZO2 TPO HELLS SCARA5 TMEM229A TP53 PLD2 ANKRD30A NAV1 IQCE DMGDH KRAS ST8SIA2

Column: leu2017343x10.xlsx-Sheet1-Supplementary_Table_5_Targeted_loci_to_interrogate_WES-identified_mutations
Caption: Click here for additional data file
Genes (87): ZSWIM4 IBA57 OR8K3 KIAA1549L XPO1 TNMD ANKFN1 MS4A1 ATM ST8SIA2 ZSCAN18 MCTP1 NFKBIE SPTLC3 ADGRE1 CFAP46 OGT PTPRF RC3H1 ROR2 ANO4 COL7A1 CSMD2 IKZF3 YLPM1 ZSCAN20 PIEZO2 RPS23 POT1 CHRNA9 NAV1 GRIN2A SCN2A GRIN1 BCORL1 SHANK2 GCOM1 SPEN ANKRD30A NOTCH1 SLC26A6 MSGN1 ARAF TP53 BRAT1 PLEKHG4B ATRX TPO KRAS VWA3B TRAPPC8 DHX29 SF3B1 DDX3X TAS2R8 DMGDH TRIO RFX4 SCNN1G PEX10 RGS7 SPAG8 FAT4 MYD88 RELA ELAVL4 OVOL1 FBN2 SLC22A17 FOXE1 IQCE UNC13A SMOC2 PEG3 TMEM229A ADAM18 LHFPL3 IL16 AK5 PLD2 NRG3 CREBBP HELLS ZP1 SCARA5 ANKEF1 WWC3
